Paper: PMC4060618
Source: Rummagene, which extracts columns of genes from supplementary tables. Genes are given as human symbols even where the study used another organism, and not in the table's order.

Column: v1.xml-Table_1-Gene_Symbol; v1.xml-Table_2-Gene_Symbol
Genes (12): ANXA5, THBS2, S100A4, SPP1, MMP7, MIF, ADAM8, LGALS3, LCN2, SDC1, IGFBP2, CEACAM5

Column: v1.xml-Table_3-Marker
Genes (9): IGFBP2, THBS2, MMP7, LCN2, SPP1, SDC1, ADAM8, S100A4, MIF

Column: v1.xml-Table_4-ALL_CANCER_CASES_VS_NORMAL_CONTROLS
Genes (5): MIF, LCN2, MMP7, SPP1, THBS2
